Paper: PMC9389216
Source: Rummagene, which extracts columns of genes from supplementary tables. Genes are given as human symbols even where the study used another organism, and not in the table's order.

Column: DataSheet1.XLSX-S1-Immune_Evasion_Genes
Caption: Click here for additional data file
Genes (178): STAT1 ACAD9 RIC1 CEP55 PCED1B VPS13A SRSF7 EMC4 EMC8 ATG3 SLC25A32 RNF31 HEMK2 CREBBP LIPT2 TNFRSF1B CHMP5 NPLOC4 JMJD6 SCAF4 WDR83 WIPI2 NDUFAF6 KAT6A F8A1 GALE PDCD6IP TNFAIP3 KLF16 VDAC2 PKN2 INO80 PTAR1 NUP188 RBM15 SARNP PSMB8 MAPK1 TBK1 STOML2 DNAJC13 MOGS TAB2 NCBP1 DOT1L TRAF2 PCBP2 IKBKB TNFRSF1A BRAT1 CAD ATG7 VPS35 DPH5 CFLAR PPP2R3C HDGFL2 PRKCSH CALR GLS ANAPC15 GPAA1 WWP2 WDR7 IFNAR1 MED24 ZCCHC14 MAP3K7 FADD MED16 S100PBP IKBKG RB1CC1 MEN1 USP7 PIGS SETDB1 DET1 DICER1 TFRC UBE2G2 ZC3H3 DNTTIP1 PDSS2 PPP1R8 JAK2 COX6C ACTB HIRA PDIA3 ATG9A IFNGR1 VPS29 HCFC2 UBE2N PPP2R2A IRF9 FAS NXT1 CUL3 CHIC2 B2M RCE1 RGP1 IFNGR2 UBR5 PIGQ PIGK IRF1 ERP44 NDUFA13 TMEM208 PSMG1 EMC2 TAPBP BOLA3 HDAC1 SETD1A TAP1 PIGT JAGN1 BCL2L1 EMC3 HEXIM1 VPS16 IFNAR2 PTPN2 ATG5 TAB1 KMT2A ATG14 UFL1 RBCK1 PSMB9 ATG10 TAP2 AHSA1 MTA2 YAP1 IST1 JAK1 TRADD SRRT UFC1 MED23 AGO2 ARF6 SUSD6 DCP1A ATG12 ATG101 ERAP1 UXS1 TMEM127 EMC6 ATP13A1 SOCS1 IPPK BECN1 PIGU PPP1CA OTUD5 ATXN7L3 PI4KB HSPA13 SMG7 MGAT1 FNTB TRPM7 TGFBR2 EIF3H VPS4B ADAR FITM2 STAT2 SPCS1 OTULIN BRPF1

Column: DataSheet1.XLSX-S4-TableS4_The_coef_of_the_prognostic_IEV_genes
Caption: Click here for additional data file
Genes (16): SRRT UBE2N IRF1 ARF6 FITM2 TNFRSF1A ACTB OTULIN JAGN1 PSMG1 TFRC TAP2 KAT6A IKBKG IFNGR2 TGFBR2
